Paper: PMC3164741
Gene lists read by software from the paper's tables and supplementary files (Rummagene). Names were converted to human gene symbols, whatever the organism studied; row order is not kept.

Column: v1.xml-Table_1-Marker
Genes (5): CD44 ITGB1 KIT NT5E POU5F1

Column: v1.xml-Table_3-Marker
Genes (5): CD14 CD34 CD68 PROM1 PTPRC
